Paper: PMC7317026
Gene lists read by software from the paper's tables and supplementary files (Rummagene). Names were converted to human gene symbols, whatever the organism studied; row order is not kept.

Column: fbioe-08-00581.nxml--Unnamed_0
Caption: large colonies (Figures 9M–T, Table 3). Conditioned media biomarker analysis results are presented in **Table 4**  Biomarkers detected in the control media, in single population cultures and in keratinocyte-FE002-SK2 co-culture conditioned mediaAngiogeninARAxlCD14CEACAM1CXCL1CXCL5CXCL8CXCL16DKK-1DR6EGFRE-SelectinFasFollistatinGalactin-7GCP-2GDF15HGFIGFBP2IGFBP6IL-6IL-6RInsulinLIFLipocalin-2MCP-1MCSFMIFMIP-3aMIP-1bPAI-1PDGF-AAPIGFRANTESTGFαTIMP1TIMP2TNFαTNF-R1Trappin-2VEGF
Genes (28): SERPINE1, HGF, CXCL16, CSF1, CCL5, CEACAM1, CCL2, PIGF, VEGFA, LIF, EGFR, TNFRSF1A, MIF, CXCL8, TNFRSF21, CXCL1, IGFBP6, TIMP2, IL6R, CXCL5, IL6, TIMP1, CCL20, GDF15, CD14, IGFBP2, DKK1, AR
